Paper: PMC11390527
Source: Rummagene, which extracts columns of genes from supplementary tables. Genes are given as human symbols even where the study used another organism, and not in the table's order.

Column: fimmu-15-1446730.nxml-Table_1-Cytokines
Genes (7): CXCL10, IL22, CXCL9, CCL2, IL15, CCL5, IL18
